Source: Rummagene, which extracts columns of genes from supplementary tables. Genes are given as human symbols even where the study used another organism, and not in the table's order.

Genes (10): BRCA1, ASCL1, ALDH1A1, ALDH1A3, SOX2, POU5F1, MSI1, ALDH1A2, HPRT1, CD24
Column: 41598_2019_Article_46210.nxml--Gene
Caption: conditions: initiation at 95 °C × 30 seconds, 40 cycles at 95 °C × **1**  List of qRT-PCR primersCD44 (all variants)CD44s (NM_001001391 and NM_001202557)CD44v5/6 (NM_001001389)BRCA1MSI1ASCL1ALDH1A1ALDH1A2ALDH1A3OCT4CD24SOX2HPRT

Paper: PMC6609720
